Paper: PMC12666321
Gene lists read by software from the paper's tables and supplementary files (Rummagene). Names were converted to human gene symbols, whatever the organism studied; row order is not kept.

Column: can-24-4887_table_s1_suppst1.xlsx-Sheet1-Table_S1_Significantly_upregulated_and_downregulated_genes_in_RNA-seq_data_related_to_Figure_3
Genes (233): AEN NCSTN PSPC1 PREPL ZNFX1 CIC HEXA CREM GOLT1A ATP6V0A1 TXNIP ATP6AP2 NUBP1 GPR87 KLC2 ABHD14B MRPL39 MUC13 PFN2 CLDN15 SLPI H2AJ HIPK3 MAP3K10 CYFIP2 LYSMD3 USP22 ANKRA2 SRGN SAFB2 KRT15 CLN5 GTF3C1 CCNG1 ZC3H12A ETFRF1 BSCL2 C1RL C5orf15 LYPD3 SERTAD1 LRP12 PI3 CHML STEAP1 METTL25B SLC35G1 KDM5C GM2A MDM2 MKLN1 MED20 HSD17B4 ZNF385A GABARAPL2 MAPK15 CLU UBE2Z NPTN ERP29 TRUB1 POLR3GL CEBPZOS CDK7 ADSS1 TMEM94 ARHGEF2 BTG2 SIAE P4HTM PINK1 PANX1 TAPBP KLHL12 C18orf32 PIGV PON3 STX3 BBS7 TNFAIP2 SAYSD1 WNK1 ARRDC4 LAMTOR4 MAP9 NFKB2 LEPROT MOAP1 TTI2 MAFK PRKAR1A ZNF337 LRG1 CAPS2 CMTM6 TNFRSF10D CYGB CYLD CITED2 OSMR HLA-A PHLDB3 JOSD1 IFNGR1 MOGS KMT5B TRIM31 SESN2 IL6 MLF2 ADCY6 ERV3-1 C3 TNFRSF10B RELB CST3 GRN CCPG1 SESN1 NCOA7 MT-ND2 FAS PLPPR2 SAMD8 TAP1 TNRC18 CEACAM19 DOCK7 ATP1B3 NUCB2 NCOA4 EMC7 GNS OS9 SLC26A2 ARIH1 KAT5 BBC3 GADD45A EXT2 TP53INP1 SLC25A4 MICU2 NOMO2 FAM8A1 PAAF1 TPP1 CMAS L3HYPDH LY96 UHMK1 NUDT17 UBE2D1 SGK1 CSGALNACT2 BBLN HLA-C IP6K2 CDKN1A NOMO1 STX16 RUSC2 HAL INSL4 EZH1 MED11 PLPP5 USP12 WDR26 FBXO38 RRM2B RPN2 LAMB2 MAP3K13 CFB SOD2 PTGR2 LMBRD1 IKBIP TNFRSF10C TM7SF2 TTC17 OAZ2 IQSEC2 GGT7 MINPP1 CSRNP1 SPAG1 ATP6AP1 POMGNT1 HELZ HSP90B1 IRF6 ANKRD22 MAP1LC3B RCN1 PLPP3 BIRC3 TMED1 TMEM59 MUC1 NSUN3 EFNA1 MRNIP CP ACADVL MARK2 CBX6 GPNMB LYRM2 PCTP PPM1D C1orf56 FDXR TMEM230 UBFD1 PRCP MIF4GD ISG15 COQ10B STAT3 NFKBIA FLOT1 S100A8 ZMAT3 WASHC2A FLYWCH1 SIRT6 INTS15 GAA CABYR TIGAR TAF7

Column: can-24-4887_table_s1_suppst1.xlsx-Sheet1-Unnamed_2
Genes (319): KIF2C FBXO5 METTL26 FAF1 GMPPB DLGAP5 SLC19A1 SPC24 POP7 SKA2 ADK VAV2 GMPS MSH2 SND1 CENPO SF1 PGP CDC20 EVL EXOSC7 MCM2 QKI NOP56 AKR1B10 CDC45 RAP1GDS1 MCM6 TMEM222 TONSL UHRF1 SLC2A4RG PTGES3 SKA3 CCNF INCENP XRCC3 RFC5 DDIT4 OVOL2 CORO2A GPHN KIF11 SACK1D TRA2B CHEK1 MKI67 TGFBI HADH UNC93B1 UXS1 UBE2C MTPN ACBD6 NUF2 CENPX CBS EDF1 AURKB DCUN1D4 ASPM RRM1 TRIM47 BAD EXOSC5 NUP210 ZCCHC17 CDK2 RAD23A PABPC4 PKP4 SAE1 PIMREG CHCHD3 DEK PARPBP HJURP RPTOR FPGS KIF23 GINS2 SLC9D1 RSRC1 ATAD2 CTBP2 PHB2 NDC1 SUV39H2 PRR11 RFT1 POLA2 RABL6 DNAJC1 TMEM97 WDHD1 NT5E DBF4 MYBL2 MAGOHB NCAPG2 DUT WDR4 SRSF1 FIRRM ILF3 ATAD3B NRM SYNCRIP CKS1B RANBP1 ANLN KIF20A MBNL1 CDKN3 ASF1A CDCA2 TCEA2 ARHGAP11A DTYMK DOCK1 OIP5 TSKU RBM3 IMPDH2 SPC25 WEE1 PLK4 LMNB1 MYO19 NXT1 KPNB1 PRC1 DAP WDR76 CLN6 DCTPP1 AKR1B15 NPM1 FARS2 BDH1 CDCA3 MASTL NCAPD2 ZFP36L2 CBLC DTD1 NUP54 HMGB2 BRD2 NFYC APEX1 ANP32A KIFC1 MELK SMC4 NASP CHAF1A AURKA ABHD5 DNAJC9 TYMS THEM6 PRIMPOL G6PD CENPA KIF20B CDC6 PLK1 NPAS2 LRRC45 CEP55 EIF4EBP1 MTFP1 PPIH MZT1 S100A14 ACOT7 CENPM SLC25A10 CINP MCM7 NDC80 FSCN1 PRIM1 SNX5 MCM5 HNRNPAB TUBGCP5 ITGAE PCLAF H2AX FN3KRP CENPF CDCA4 ZDHHC6 TCOF1 CIP2A FANCI ORC6 CDCA8 DHFR ATF4 SACK1H POC1A FEN1 RPL22L1 RAD51AP1 IVNS1ABP MRPL52 HOMER2 STMN1 LRP8 HMGA1 DBNL KRT7 NR2C2AP BUB1B CCNB2 SRRM1 TFAP4 TOP2A PPP1CC ORC1 EPHB2 BCL2L12 RNASEH2A AVEN TELO2 IPO9 CCNA2 CDC25B ANP32B IQGAP3 TPX2 CDK1 RRM2 HPCAL1 H2AZ1 GTF2F2 HELLS ANKRD16 TACC3 BIRC5 CCND3 POLR3K EMC9 PFKP BUB1 CDCA5 RBMX TUBA1C SRSF2 CFL2 CLMB RFC2 PSMC3 SHCBP1 RACGAP1 RFC3 GMNN U2AF1 SRSF4 NEK2 CHLSN CLSPN RAD51 FOXM1 EXO1 SNRPA PUSL1 IFRD2 CENPU HTRA1 VAC14 COL4A2 IMPA2 POLE ID1 MRPL12 GGCT TKT POLR1E CDT1 MTG1 CBX2 TAF1D CPNE1 TUBB TEN1 BLM STX8 SPAG5 DVL1 LRR1 SKA1 PKMYT1 TTK POLE2 MEMO1 BTG1 CHAF1B FGFRL1 CCNB1 MCM10 ZWINT SMC2 EFTUD2 PDXK DSCC1 MAT2A NUSAP1 HMMR CMTM8 YARS1 NCAPG ESPL1 TK1 PBX1 GTSE1

Column: can-24-4887_table_s1_suppst1.xlsx-Sheet1-Unnamed_4
Genes (208): PDXP BLOC1S2 AMH TAGLN SERINC2 C15orf40 ETS2 FURIN CAMTA2 SELENOS C11orf86 PPP1R13L ZNF688 CDC14B SLC35G1 CDIP1 INPPL1 NINJ1 AGMAT BACE1 PCED1B LBH SLC29A3 CASKIN2 TST BBC3 B4GALT1 GADD45A FAS TOB1 COQ10A NECAB2 USF1 IKBIP ZNF488 NIT2 IDH2 ANKRA2 PINK1 TGM2 TCEAL1 KLHDC2 SULF2 C1S PLEKHA1 GSDME EPHA2 METTL25B GOLGA8B F2 EDA2R OBSL1 SDC1 ACADS RHOB PPT2 BTG2 ITGB6 PIDD1 CCPG1 GRAMD1B SLC38A9 AP1G2 MR1 ABHD14B UCHL1 LRP11 C1orf122 SESN1 TMUB2 P2RY11 ZBTB38 COL7A1 LACTB2 ACAP3 UNK UNKL P3H4 FBXL5 STMN3 MPDU1 GLP2R PIGV MAGED2 TCTA GNB5 ETFRF1 ATP13A1 NUBP1 ABHD4 LIMD2 CCDC88B FMC1 EEPD1 NCF2 DDB2 HGSNAT S100P ALDH2 TP53I13 LMCD1 GYG2 TP53I11 NMB NEK3 DMKN RECQL5 AK1 GLTP CORO6 INPP1 OSBPL7 TM4SF1 CACNG6 DPYSL4 NMI CSRNP1 MMP24 COX14 SYTL2 TCEA2 LGALSL SAMD11 GAA CDKN1A TGFBR1 BTBD10 GALE CYFIP2 GORASP1 SGPL1 ENO3 TNFRSF10D NLRX1 RWDD3 P4HA2 CMC4 GPX1 RHOBTB2 TMEM43 HR RPS27L TFF1 SERPINE1 TMEM143 ZBTB18 INAVA JOSD1 TM7SF3 NADSYN1 SLC48A1 ADI1 SUCO BDH1 SCN1B SPSB3 ZDHHC11 CHPF GUCD1 BAX RNLS ANGPTL4 RND1 CSRNP2 FUZ KAT2A BMP1 AEN TP53I3 H2AJ CXXC5 ARHGAP1 CASP6 INSL4 IFI27L1 EID2 SLC39A13 CDC26 THSD1 NNT SERPINH1 SLC35C1 PLXNB2 EPS8L2 GSS DCP1B ETFB APOBEC3C FBXO22 TRAM1 POMT1 CPT1B PAFAH2 PHLDA3 PEX19 ORAI3 TMEM54 LTBP3 TRIAP1 TNFAIP1 HOOK2 MICALL1 ASIC3 RETSAT RFK JUNB FITM2 FDXR

Column: can-24-4887_table_s1_suppst1.xlsx-Sheet1-Unnamed_6
Genes (126): LRP8 IMMP2L IGF2BP1 GMPS TAF1D IMMP1L NDE1 GOSR2 NOB1 EML4 POMT2 RBM26 TERF1 MCM6 IMPDH2 DHPS TMEM209 USP10 HMGB3 CCDC117 RPL36 TNS3 NUCLEOLIN CDK5RAP2 TAF12 C11orf98 EIF4A1 RIMKLB RPL10 MYL12A EIF3C ACBD6 EIF3A GLI2 SLC41A3 BET1L HSP90AB1 NPAS2 HNRNPA1 DTL PHF14 UXS1 EDF1 ACOX2 BAD RPL41 MRC2 RPL8 LRPPRC SUCLG2 GTF2A1 IFT38 TUBB3 RUMY3 PHF3 NLE1 PDF RPS26 SNX5 TRIM28 PMM2 ATF2 RHBDD1 SEMA6B MTPN SUGT1 EIF4H GINS2 NARS2 HSF2 AOPEP ESF1 HSPG2 ARFRP1 MRTO4 SKA2 MBNL1 ZNF593 BRD9 HMGA2 HBS1L ANKRD39 AZI2 CHTF8 ATP11C PABPC4 RPL6 TIMM10 TEN1 SMYD3 SMNDC1 NPM1 HSPA4 DENND1A CHORDC1 NUP54 WDR43 DFFA EIF2A BUB1B NASP RSRC1 HMGA1 ASB3 KLHDC4 RLIG1 TCP1 HNRNPH1 PRPF38A C17orf58 SERBP1 ANP32B STYXL1 RPL35A GMDS RPL22L1 CDC25B NXT2 DDHD2 ADSS2 SND1 ISYNA1 MOV10 EREG RUMY1 GTF2F2

Column: can-24-4887_table_s2_suppst2.xlsx-Table_S2-Table_S2_Significantly_enriched_or_depleted_guides_from_CRISPR_knockout_screen_related_to_Figure_4
Genes (218): PSME1 NPIPB6 CAMSAP2 C10orf120 RPL3 H4C5 XPO7 LIN37 CWC22 TMEM116 EIF5AL1 NOL6 TUBB4B ATP2B1 MMP1 IPO7 CLP1 EIF2B1 KLK13 DDB1 PHF5A SGO1 RPL13 JTB SLC5A5 RPL19 H4C15 GNL2 UBA5 RPS8 POP5 RSL24D1 TUBGCP4 ZCCHC14 FERRY3 MED30 BICDL1 SMC4 KLHL17 SSX1 SYNPO2L ERCC2 PDLIM4 RPS28 EDDM3A ZNF180 RPS27L PPP1R2 DDX49 SLC35E3 UBE2G2 IPO5 RPL4 NR2C2AP CTDP1 UBE2QL1 TP53 ARID1B AASDHPPT EIF3F SELENOW FKBP6 AMBRA1 RPS10 CRTC3 RPL12 CDC37 INTS3 NAA20 UBE2D3 TANGO6 DET1 ENO1 RAPGEF2 TLK1 ZNF676 LTO1 LAMB1 POM121C GAS6 TOR1AIP1 PSMD14 TRUB1 PINX1 RRP12 IFIT5 EFHC1 KRAS DCAF15 TLNRD1 PDCD5 NLE1 PGK1 SMARCB1 NAA15 CTNNA1 GIT2 MSTO1 SLC7A1 CAB39L KLHDC9 HNRNPA2B1 SMARCA4 EEF2 SAYSD1 VPS33A EIF4A1 HCFC1 MED24 RPN1 SYS1 BAD PIK3C2A EIF5A KCTD5 BCL10 H2BC13 BFSP1 RHEB H4C14 SLC16A4 ASXL3 HNRNPM CNPY3 NCAPD3 THAP1 TMEM258 ESRRA VPS25 ELP3 NBPF15 GPRIN1 ASAP1 USP10 GRXCR2 HDAC11 PSMA2 KEL SNRPA1 MED13L PSMC4 YARS1 GTF3C5 PSMB5 FGFR1OP2 HARS1 MBOAT2 UGDH ANAPC15 AGO2 HSD17B7 TRRAP RAB6A SKA3 RPS24 OR51I2 OOEP SUZ12 ACTR10 TCTN1 RPS3A ATXN7L3 MNAT1 MIS12 GLRA1 NSMCE1 ASPHD1 MBTPS1 NBN ADAM28 TSEN54 TMEM67 SMARCD2 DPY19L1 ESPL1 PCDHA12 ZNF492 DHX29 CES2 DPAGT1 KIF21B TSEN2 RPL27A OR2M3 RPL28 BTBD3 MCM7 DNAAF10 URB1 NUP85 NOL10 STRAP TCF4 HEATR3 HBD SEC61G NAPA PLEKHA6 CCT2 GAPDH RPS25 MED25 NDE1 SMARCE1 RNGTT BANF1 SAP18 GUK1 CNOT11 BAG4 SAMD5 SRSF10 CDC23 GOLGA8R PPP6R3 GIP PSME4 TAF3

Column: can-24-4887_table_s2_suppst2.xlsx-Table_S2-Unnamed_3
Genes (384): CDYL UQCRC2 NAT10 CUL2 SRRM5 CCDC38 SLCO2A1 PAK1 MYC ELP1 TMEM69 ADA2 DNAJA1 NUDT21 TFAM PPBP ZNF529 HMGCR OTUD4 DACH2 MANSC4 ARHGAP29 NUCKS1 ZBTB38 GLRX5 ABHD18 MRPS27 MAGEC2 MED1 TMPRSS13 KLK14 MCM3 FLRT3 ALKBH8 HOXA11 POLR2A FOXP4 RPL23 RAD54L PSMD4 SPHKAP PRPF6 RALGAPB FADD BANK1 ANKRD11 RPLP2 CPSF4 VANGL1 PROM2 HAVCR2 PARD6G CARS1 SLC35B4 MED26 FRG1 HSBP1 CEPT1 TRMT1 SLC6A13 SCYL3 MAST4 RPF2 DRC11 FGF13 LSM3 AQP10 STMN4 HAUS6 DDB2 H2AX ZFP14 CLEC4E ACTR8 CSNK2A1 GJC1 PRMT7 DAZAP1 RBAK TAF7 ZNF10 RHOC IRGM BAAT DHODH DARS2 SLC9A8 GPR21 UXS1 CDKN2AIP RFESD PAXBP1 ZNF35 NAE1 BDP1 DDN WAC WTAP HIRA SEPSECS LMTK1 UGGT1 ZNF611 TEK GANAB PARN OR5B21 TMTC3 TASP1 TYMS C16orf78 FNDC7 GRK6 CCSER2 ADSL RPUSD3 DPEP1 OGFOD1 NANP CC2D2B OGT SLC26A7 MTERF2 XPO5 ANKRD13D FBXO5 DCP2 MAGT1 DKC1 TDG ALDH18A1 SLC17A1 DAP3 TSACC RAP1B TGDS SLCO1B1 SUPT16H RPS20 AKTIP PPIL1 ARGFX SLC12A6 PBRM1 CDC42 HIGD1B CYP2R1 CYP7A1 PLA2G4E PARP2 TOX4 CHMP4A TMEM176B ATP1A2 USP6 STN1 LSM2 POLRMT KMT2E DNM1L RANBP6 PDSS1 DUSP21 PRCC GAB1 AOC2 ADGRE1 C11orf65 GEMIN4 GYS1 ORMDL1 XYLT2 UCK2 ZNF76 CLEC4M PCDHGB2 FAM114A2 COLGALT2 NDUFB4 G6PC1 POLR3G CCDC7 MED10 C18orf32 BTK VPS72 EMSY NMNAT1 BUB1 CENPP NTAN1 JCHAIN MMP26 KRTAP26-1 PILRB PRKAR1A SPOPL ZNF77 CEMIP2 SNUPN ING3 WDR26 TOP2A SRRM2 DDX56 GNAT3 UQCRC1 RPA1 WASF1 HELB CD2AP SULT1C2 IPO4 NUDT4 LAMB4 SNX7 RNF157 ITGB7 C1QTNF3 OR5I1 MYH9 CAD TKT YY1AP1 SNW1 LYN LRRD1 DYRK2 LTV1 HIGD2A TMSB4Y PTBP3 KLRD1 PET117 EIF5B MYH2 TOPBP1 CEP57 ACSF3 TPH2 AP1G1 RBBP4 WDR5B RBM3 CFI ATF7IP ORC1 CFLAR C20orf202 ANKRD35 ZNF519 ZNF644 UGT1A7 CRYBA2 ZFR TAF2 CCS CDK12 CLGN RNASE1 MED29 INTS14 RNF19A KIN C1orf54 MOB1B APOLD1 ZNF687 ANKRD49 ETV1 PLOD3 CYC1 CYP3A5 FAAH2 EMC2 IL5RA TAS2R41 GTF2E2 SNRNP70 ZC3H8 ANAPC5 RPL37 RBM10 CEMIP RBM4 LSM1 TUBGCP5 KRT75 MRPL36 ZBED11 RPL36A NIM1K SLC39A6 PLLP OLA1 ZNF304 SAE1 PLEKHG1 BBS5 TXK MIA2 CCBE1 SRF NSUN6 ATP6V0A2 CHMP4B PSMA4 HEATR5B OCLN NUP93 C2orf76 SLC27A6 CCNB1 TRIML2 RBM4B ODF2L ECRG4 TMPRSS11E LRIF1 PODNL1 DYNC1I2 RPL31 FSTL4 SGTB COL22A1 ZFP1 LYPLA1 MRPS22 METTL1 RAB9A PPP1R14B COX20 MPZL1 CD46 EML6 ASPSCR1 PEX1 NFYC TRIM68 USP35 ATF2 TIGD1 PTPRR GPR87 MCMDC2 SIX3 SLC35A3 MEIG1 CWF19L2 ACIN1 AURKC COX7C RTN3 SOAT1 CMYA5 RPN2 SP3 AARS1 GPR149 EMILIN1 PDRG1 ZNF521 CHST9 UROD VPS45 RNF32 TRNT1 NBPF10 RNF152 GAL3ST4 RTCB CCDC124 UBA2 MAG DGKZ NRBF2 HOXC6 MINAR2 FOXD4 NEK10 ARHGAP5 UBAP2L AKAP17A ELN

Column: can-24-4887_table_s2_suppst2.xlsx-Table_S2-Unnamed_6
Genes (381): MRPS15 CTDSPL2 TP53 AIFM1 DENND4A OR9I1 ZP3 TADA3 PAICS MBTPS1 VPS18 RPF2 RNASEH2C COX20 CAB39 NMT1 NAA15 THAP11 RBM39 EXT2 SDHA TXNL4B TM9SF3 PGLS CAPRIN1 YEATS2 PGD DLST CNOT2 HEMK2 PA2G4 WDR89 CADPS2 SMARCD1 ATP8B4 UNC50 SDHD IPPK GXYLT1 CRTC2 MYF5 NSD1 ENO1 ST8SIA1 UQCRC2 PRPF38A TMEM208 LGR4 DNAJB11 LIN37 KLHL7 SYS1 CCT6A GOLT1B CCNC FCN3 RAD51C GFY RPL24 MED29 LIN28B PORCN JMJD6 HMGB1 LIAS SLC39A6 MRPL46 KBTBD2 FIG4 DGAT2L6 DPM3 CRCT1 ADA RHOQ AFAP1 SLC35B3 TMEM167A IPO9 DICER1 PROB1 MRPL20 PRKD2 THBS3 HAPSTR1 CDC40 ANKRD36 FRG1 CSDE1 STEEP1 BRD9 DRAP1 DAZAP1 UGDH SSR4 CARD11 TXNDC17 ZNF585A VPS53 LSM6 PRAMEF10 MTHFD1 BTAF1 MON2 UBE2D3 VWA2 TVP23B ARHGEF7 COPS4 TAF13 GOLGA8O PIGS GFM1 XYLT2 SDF2 KDELR1 DDX5 TVP23C PWP1 SGF29 EHMT1 RIC1 GCN1 NAP1L4 KIDINS220 ZNF732 HBS1L DUSP4 HRG CFAP43 SLC25A3 ANLN GPI TREM1 TSC22D2 WDR24 FAM228A H2AC19 CGGBP1 NMU MYO1D CDK8 MS4A4A CYC1 GID8 ESF1 SUV39H1 HROB RGS10 ATG101 G2E3 HCCS IRF2BP2 PTBP1 USPL1 VPS51 NANP TAF11 RARS2 POP1 NSUN7 DROSHA EGLN1 MED4 TSNAX PPBP SLC4A7 ANKRD1 SIRT6 SKIC3 ZNF461 HEATR3 FH ZNHIT6 BEX4 SDHC DDX39B NAAA ARPP21 POGZ OR4M2 COMMD4 FOXA1 LRRC32 LCE1B SLC36A1 OR10A4 SETD1B EHMT2 COQ4 MRPL39 ELAPOR2 TENT4B KLRF1 FAAH ELOA MMACHC VPS52 DLD PSMC6 MED16 IQGAP1 TRIM60 XRCC2 NF2 CDAN1 UQCRC1 SRSF10 INPP4B GPRASP3 VSTM4 WLS ZNF302 NSMCE2 DDHD2 TSC1 FEN1 ZMYND15 CCPG1 ELP5 SDHB NBEAL2 ANTXRL LAMTOR3 RBSN GOLGA8M AHCYL1 C2orf80 PSMF1 LIN54 MRPS18B KDELR2 POLR3G AP3B1 ELP3 ZDHHC13 PIP4P1 IFNB1 PPCS GOLGA8N BRD1 MT2A BCL9 FBXO31 PPA1 STRAP URM1 YY1 COX7C ARFRP1 SUPT4H1 KAT6A KAT7 NBAS PSMC4 NAALADL2 KLK7 RTN4 DNAAF5 RBM20 GNPNAT1 AP1G1 CSTF2 ELP1 CEP43 NUDT5 MCM10 OR2F2 ZNF780B KRT19 BMP5 AFM LMO3 ATG9A YIPF4 NONO HECTD1 SKIC2 CDK13 TADA2A FAM186B PARP1 WNK1 NUP210L FANCA FBXW7 HMGCLL1 BRWD1 PFKP SLC39A14 HMX3 POLK MNS1 LRP2 GEMIN2 RPS6KB2 MED24 ARPC4-TTLL3 CHD8 SUMO4 VPS54 ADARB1 DCTN5 RBBP6 SMARCAD1 RNF14 SCYL1 SGCZ SLC27A3 STXBP4 PTPN14 SENP2 ZCCHC14 SULT1E1 SUB1 ZNF182 CKM ENTHD1 TM6SF1 ZNF217 KIAA0319L SLC30A5 PHF6 MARS2 TADA1 HSDL2 CYTL1 ATG5 BCS1L LARS2 YIPF5 MTX2 PDPK1 SERBP1 OXSR1 TVP23C-CDRT4 MTCH2 TPI1 ZSWIM7 WEE2 MED12 MOCS3 RBM12 CTU1 SRGN CTDNEP1 SCAF8 SAFB TRA2A INTS2 COX10 H2AC18 SPTY2D1 POU2F3 IL27 PCDHGA3 DYNLL1 AGO2 YIPF6 RSL24D1 UMPS PRPF4 EME1 RRAGA OR10H2 EVL THOC6 EXOSC1 OR10G3 LAMTOR2 CEACAM7 BAG6 BICRA ELP4 SLC35E3 CD40 ARMH3 GCC1 MED25 FARS2 PDCD10 RPL3

Column: can-24-4887_table_s2_suppst2.xlsx-Table_S2-Unnamed_9
Genes (157): PPP5C ZNF706 RILPL2 TGFBR2 GTF2I RGPD8 CWF19L1 PRPF8 CSNK2A1 AARS1 BCKDHA RBM10 BANF1 TMPRSS5 ZNF597 SBNO1 TXNL4A MDM2 C2CD5 GLO1 RPAIN GUK1 RPS7 UBL4A ZNF492 RNF214 ERCC3 LYG1 AGO1 DEFB108B ALG8 PMM2 CCDC124 ABCE1 GDPD5 NAA50 RBM15 KRT15 TUBGCP5 SRSF3 SLC9A7 MSL1 WSB2 OPA1 PIGC ZNF626 AP3M2 C16orf46 SAR1A ASF1A DPAGT1 SETDB1 PIGK RESF1 EEF1A1 PRDM1 PAXIP1 SEC13 RGPD5 ISCU TEX261 SCAF4 GAPVD1 ALG6 SERPINB3 CENPB RACGAP1 YTHDF2 ERP44 SPDYE2 SOCS6 DDX17 SETDB2 STAG2 KRAS SLC7A14 ZIC5 PDE4DIP OPCML SV2C KIF16B THOC7 TGDS CPEB4 B2M CDK7 SMU1 CTCF CKAP5 MYC ZNF37A RPL14 CNOT6 MNX1 PDCL EPB41L5 RHD OR7C2 RGPD3 NT5E RBM4B MEN1 DTL ELOB CEP192 NKRF RGPD6 IGFBP4 ORMDL2 EIF4E2 EP300 SS18L2 HTR1D LSM2 PGLYRP2 THY1 WDR18 SPDYE2B SYNJ2 TRAPPC8 RHOXF2 OLR1 COPZ1 PSIP1 ZNF254 DHDDS MVD LRCH3 RGPD1 ARHGAP20 RPS26 GEMIN4 MOB4 SOD1 PDE4B BRD8 ASB12 PSMA5 ALG5 CTSC NAA10 NMRAL1 RPL12 ZNF41 INSL6 RAN BCAN DENND10 SPIN1 GPX6 PKN2 ESPL1 INTS4 SLC38A11 GOLGB1 GSTA4 RNF113A

Column: can-24-4887_table_s2_suppst2.xlsx-Table_S2-Unnamed_12
Genes (127): FBXL6 SERF1A CUL1 HSPA5 DNAH14 CD164 PABPC1 SLC7A1 PRKD3 OR13J1 WNK1 NPEPPS RECK CRIPTO XYLT2 YRDC SSX1 ATG13 MEMO1 SNRPG CAND1 ZNF512 ADAMTS13 SERF1B ZNF280A NUP155 EIF3J OR5A2 PSMD7 SLC75A1 AIRIM VPS28 NEDD1 LRRC49 RPL18 SMS RPS13 NUDC ATP6AP2 HERC2 ZNF654 ADNP TULP3 RTTN SRP14 ST6GALNAC1 C3orf22 CLCA1 WDR33 SIK2 POC1A B3GALT4 UBR5 RPL19 COPZ1 RPS12 CHMP7 SEC22A NCOA3 ASPH TRAPPC2 ELP3 CEP57 BRIX1 PAK1IP1 RAD54L LECT2 CDC7 DENND4A CSTF2 ZNF688 CNIH1 HORMAD2 HERC1 TSG101 SLFN12 NAGPA CSNK2A1 NSD2 REPS2 CD7 PTEN CBX1 AK5 NFE2 TBC1D32 PHF20 KRABD1 TRAM1L1 TMEM192 DPH3 PRLR UTP20 DNAJA1 STAG3 PDCL2 NSMCE1 RCC1 TMA16 MBOAT2 ZRANB2 GEMIN8 ANXA3 SIT1 NCR2 MSTN CDKL3 MYL11 LAMTOR3 GMNN MUSK IFNA2 PAIP2B RPL13 TMEM208 INPP1 ID2 MYL4 ATXN7L3 IQCF1 HNF4G DDX24 PGD LGALS9 DDX59 LRIG2 MYBL1

Column: can-24-4887_table_s2_suppst2.xlsx-Table_S2-Unnamed_15
Genes (54): TPX2 CLK2 RNF19A ATL2 PRP4K PEAR1 TIMM17A DOCK7 ANKMY2 RPL34 FAAH2 UPB1 FMN1 SRSF7 ICMT PSMA6 DACH2 DYNC1I2 SCAF8 GSPT1 RAP1B PARPBP THAP11 XRN2 STARD10 VPS45 GNL1 CWF19L2 SF3B4 GABRG1 RUVBL2 NTS SLC6A14 PSEN1 ATP6V1D HMGB4 ST3GAL6 INTS6 SNRPA1 SLC39A2 H1-8 RAB13 NCAM2 IL31RA BRCA2 COL22A1 RPS27 C1orf105 TRAPPC13 CCNC ZUP1 LRRC52 NCBP2 H4C7
